Paper: PMC9093181
Gene lists read by software from the paper's tables and supplementary files (Rummagene). Names were converted to human gene symbols, whatever the organism studied; row order is not kept.

Column: fgene-13-876588.nxml--Gene
Caption: the correlation analysis, 46 of 66 immunomodulators in STAD were associated with CHSY3 expression (**Table 4**)  Immune checkpoints associated with CHSY3 in STADICOSICOSLGIL2RAIL6IL6RKLRC1KLRK1LTAMICBNT5EPVRRAET1ETMIGD2TNFRSF13BTNFRSF13CTNFRSF14TNFRSF17TNFRSF18TNFRSF25TNFRSF4TNFRSF8TNFRSF9TNFSF13TNFSF13BTNFSF14TNFSF15TNFSF18TNFSF4TNFSF9ULBP1KIR2DL1KIR2DL3
Genes (32): ADORA2A, BTLA, CD160, CD244, CD27, CD274, CD28, CD40, CD40LG, CD48, CD70, CD80, CD86, CD96, CSF1R, CTLA4, CXCL12, CXCR4, ENTPD1, HAVCR2, HHLA2, IL10, IL10RB, KDR, LAG3, LGALS9, PDCD1, PDCD1LG2, TGFB1, TGFBR1, TIGIT, VTCN1

Column: fgene-13-876588.nxml--Gene_1
Genes (32): ICOS, ICOSLG, IL2RA, IL6, IL6R, KIR2DL1, KIR2DL3, KLRC1, KLRK1, LTA, MICB, NT5E, PVR, RAET1E, TMIGD2, TNFRSF13B, TNFRSF13C, TNFRSF14, TNFRSF17, TNFRSF18, TNFRSF25, TNFRSF4, TNFRSF8, TNFRSF9, TNFSF13, TNFSF13B, TNFSF14, TNFSF15, TNFSF18, TNFSF4, TNFSF9, ULBP1
